Paper: PMC5862862
Gene lists read by software from the paper's tables and supplementary files (Rummagene). Names were converted to human gene symbols, whatever the organism studied; row order is not kept.

Column: fnmol-11-00057.nxml--Gene
Caption: Kit (Qiagen, Valencia, CA, USA) according to the manufacturer’s instructions. cDNA was prepared from **1**  Primer SequencesLPLArg1YM1iNOSIGF-1CCL3IL-6IL-12MSR1CD36VLDLRLDLR
Genes (7): CCL3, CD36, IL6, LDLR, LPL, MSR1, VLDLR
